Paper: PMC10957977
Source: Rummagene, which extracts columns of genes from supplementary tables. Genes are given as human symbols even where the study used another organism, and not in the table's order.

Column: 41467_2024_46521_MOESM1_ESM.pdf-17-Gene
Genes (5): ACTB, AXIN2, CCND1, EIF3H, HAX1
